Paper: PMC12000451 (part 1 of 2)
Gene lists read by software from the paper's tables and supplementary files (Rummagene). Names were converted to human gene symbols, whatever the organism studied; row order is not kept.

Column: 41467_2025_58439_MOESM1_ESM.pdf-3-TP53
Genes (19): SRC, CREBBP, MAPK3, BRCA1, AR, SETD2, EGFR, CTNNB1, SMAD2, HDAC1, PIK3R1, EP300, ABL1, FYN, PRKCA, PBRM1, GRB2, YWHAZ, VHL

Column: 41467_2025_58439_MOESM1_ESM.pdf-3-PBRM1
Genes (19): VHL, PTEN, PBX1, SETD2, UCHL5, EIF4E, ESRRG, FGF8, HTR2B, BICD2, VGLL4, ARID1A, VHLL, CABLES2, LMOD1, SETBP1, MTOR, BAP1, CA12

Column: 41467_2025_58439_MOESM1_ESM.pdf-3-VHL
Genes (17): SETD2, PTEN, PBRM1, PDE4DIP, EGFR, PABPC1, DST, PIK3CA, KMT2D, MTOR, FLG, BAP1, USH2A, MUC4, TP53, SPEN, SMARCA4

Column: 41467_2025_58439_MOESM1_ESM.pdf-4-VHL
Genes (19): MRE11, CCDC78, LRP1, SAMD14, DLGAP1, MTCL3, UBN2, LRRC37A3, OAS1, PKM, GSK3B, CDKN2A, TPSD1, ATF7, RBM19, LOX, DBP, ALK, CIDEB

Column: 41467_2025_58439_MOESM1_ESM.pdf-4-HIF1A
Genes (19): SMARCA4, NR4A2, HIF3A, MYBPC1, EPAS1, TCAP, NR4A3, ANKRD1, ANKRD23, PTS, MYOM1, MYH9, VHL, MYBPC3, MYOM2, RNF139, PBRM1, SETD2, HTT

Column: 41467_2025_58439_MOESM1_ESM.pdf-4-PBRM1
Genes (19): PTEN, HIF3A, ANKRD23, RNF139, MYBPC1, ZNF197, NR4A3, ATM, MYOM1, SETD2, VHL, NR4A2, PTS, BAP1, JADE1, FNDC5, EPAS1, ARID1A, MTOR

Column: 41467_2025_58439_MOESM1_ESM.pdf-4-VHL_1
Genes (18): BAP1, MTOR, PBRM1, PTEN, SMARCA4, NRIP1, AKT1, BCL6, BLM, NFE2L2, SPEN, LAMA4, BRCA1, ATM, JUN, ARID1A, TP53, HIF1A

Column: 41467_2025_58439_MOESM1_ESM.pdf-5-VHL
Genes (19): SETD2, PIK3CA, PDE4DIP, MTOR, SMARCA4, PCLO, USH2A, KMT2D, MUC4, SPEN, PTEN, FLG, TP53, PBRM1, PABPC1, BAP1, EGFR, ATM, DST

Column: 41467_2025_58439_MOESM1_ESM.pdf-16-Gene_Symbol; 41467_2025_58439_MOESM9_ESM.xlsx-Sup_Fig_8_9-Unnamed_1; 41467_2025_58439_MOESM9_ESM.xlsx-SupFig_12-Supplementary_Figure_12
Genes (20): SMARCA4, FLG, USH2A, EGFR, KMT2D, PCLO, ATM, DST, TP53, PIK3CA, VHL, PABPC1, SPEN, MTOR, SETD2, PDE4DIP, PBRM1, BAP1, MUC4, PTEN

Column: 41467_2025_58439_MOESM1_ESM.pdf-19-Gene
Genes (10): BAP1, PBRM1, SETD2, MUC4, VHL, MTOR, DST, PIK3CA, PABPC1, TP53

Column: 41467_2025_58439_MOESM5_ESM.xlsx-Sheet1-Supplementary_Data_1_Known_ccRCC_risk_genes
Genes (44): PTEN, RNF213, RAP1GDS1, LRP1B, CLTC, KDM5C, VHL, PTPRK, BAP1, TGFBR2, CREBBP, TRRAP, TP53, SMARCA4, NF1, RANBP2, CUX1, PIK3CA, NF2, STAG2, MET, MTOR, CHD4, KMT2C, SETD2, ERBB4, SETBP1, PBRM1, SPEN, SF3B1, AKAP9, FAT1, FAT4, KMT2D, ARID1A, FLT4, ATM, ARHGEF10L, MAP3K1, FAT3, ATG7, ARHGAP35, CDK12, ARID1B

Column: 41467_2025_58439_MOESM5_ESM.xlsx-Sheet1-Unnamed_1
Genes (50): RYR1, ATM, RHEB, KMT2C, PIEZO2, ELOC, CUL7, PTEN, AKAP13, PBRM1, VHL, SETD2, SPTBN4, MTOR, SHANK1, WDFY3, FMN2, KMT2D, KDM6A, MSR1, ZFHX4, BAP1, TXNIP, PIK3CA, ZNF469, CSMD3, CCNB2, NAV3, LRRK2, CARD11, ZNF804A, TSC2, COL11A1, AHNAK, NPNT, FAT3, SYNE2, BTNL3, TSC1, TRRAP, ASB15, NF2, FAM111B, ANPEP, TP53, LRP1B, NFE2L2, SLITRK6, ARID1A, KDM5C

Column: 41467_2025_58439_MOESM5_ESM.xlsx-Sheet1-Unnamed_2
Genes (9): CSF1R, SETD2, ANK1, ZEB1, PBRM1, ASXL2, KAT7, KDM5C, MTOR

Column: 41467_2025_58439_MOESM5_ESM.xlsx-Sheet1-Unnamed_3
Genes (12): KDM5C, PIK3CA, TP53, BAP1, PTEN, ATM, SETD2, VHL, MTOR, KIF1A, PBRM1, ELOC

Column: 41467_2025_58439_MOESM5_ESM.xlsx-Sheet1-Unnamed_4
Genes (83): TP53, CREBBP, NF1, SYNE2, KDM5C, AHNAK, SETBP1, KAT7, TRRAP, LRRK2, CDK12, MTOR, FAM111B, AKAP9, MET, TSC1, SETD2, ZFHX4, SPTBN4, ERBB4, FAT1, ATG7, ARID1B, RNF213, ASB15, COL11A1, NPNT, TGFBR2, ASXL2, ANPEP, BTNL3, CHD4, RYR1, FAT4, ATM, ZNF469, RHEB, NF2, MSR1, FMN2, CLTC, ANK1, CCNB2, RANBP2, ZEB1, RAP1GDS1, TXNIP, CSMD3, CUX1, CUL7, KMT2D, ARHGAP35, KDM6A, VHL, ARID1A, KIF1A, AKAP13, SHANK1, ZNF804A, WDFY3, ELOC, ARHGEF10L, STAG2, PTPRK, LRP1B, SPEN, PBRM1, MAP3K1, FLT4, SF3B1, TSC2, PTEN, FAT3, CARD11, BAP1, SLITRK6, PIEZO2, NFE2L2, KMT2C, SMARCA4, CSF1R, NAV3, PIK3CA

Column: 41467_2025_58439_MOESM6_ESM.xlsx-RL-GenRisk-Supplementary_Data_2_Top_100_genes_identified_by_different_methods
Genes (99): SPHKAP, USH2A, HERC2, UBN1, SLC27A6, MUC4, KCNJ12, NF1, BRWD1, ANK2, SMARCA4, PTEN, RARA, PABPC1, MTOR, SETBP1, PCLO, CNTNAP4, PCDH7, ERBB4, HLA-DQB1, PDZD2, CACNA1S, MED13, LRP1B, KIF1B, MYO3A, HLA-DRB5, FLG, ATM, ZNFX1, CDKN2A, RYR1, PDE4DIP, MUC6, SVIL, ZMYM2, LRP2, HSPA8, RYR3, TP53, MSR1, RANBP2, COL5A3, BRCA1, KIAA0319, SALL1, ARHGAP5, WASL, PDGFRA, SYNE2, MAP2K3, PTCH1, SPEN, BAZ2B, NOS1, HLA-DRB1, BIRC6, ZFPM2, BAP1, CACNA1C, PRX, DHX37, DUOX1, PIK3CA, PKHD1, BCL6, BRCA2, SPTA1, DST, KMT2D, ANKHD1, ATP2A1, BLM, RYR2, COL1A2, EGFR, COL11A1, PTPRZ1, SOS1, ATF7IP2, SETD2, KIF20B, IFT140, ZBTB38, CCNB2, CUL9, PBRM1, STAG2, ARID1A, MAGEC1, JAK2, AKAP9, FBN2, XPO1, NFE2L2, VHL, NRIP1, ADCY8

Column: 41467_2025_58439_MOESM6_ESM.xlsx-RL-GenRisk-Unnamed_1
Genes (100): SLC22A6, CDH18, NMT2, RANBP2, CAPZA2, MUC6, WASL, VHL, TRIM6, GRID2, ASCC3, PPP2R2B, LYST, RGS3, NPNT, SALL1, FLG, CACNA1S, AKAP9, ANKS1B, LRRCC1, GNAS, DNAJC10, CAPN3, DST, MTUS1, COL5A3, NF1, RREB1, LIPE, ANKHD1, FLAD1, MICAL2, PCDH1, PLG, LRP1B, CCNB2, ARID1A, PEG3, PDE4DIP, SMARCA4, OPTC, BAP1, MYO3A, BRWD1, CUBN, MYO16, SPEN, DMD, NPHP3, CFH, USH2A, ANK3, PRPF8, SETD2, ERBB4, RYR3, ANK2, PBRM1, ATM, C6orf62, MS4A3, BAZ2B, RYR1, LAMA4, PTPRZ1, MTOR, PTEN, KIAA1549L, PCLO, ZFPM2, SYNE2, TLN2, COL4A5, MAX, STAG2, RYR2, NOS1, PI4KA, ROS1, MUC4, CNOT1, SPTA1, GALNT13, PPIL4, SCG2, PDZD2, HSPA8, FBN2, COL11A1, SPHKAP, ATRX, SETBP1, KLF8, ZFAND2B, PKHD1, LRP2, PRX, MAGEC1, MTUS2

Column: 41467_2025_58439_MOESM6_ESM.xlsx-RL-GenRisk-Unnamed_2
Genes (100): SAT1, HIF3A, PARD6B, GMFB, DST, PRKG2, VHL, B2M, PDGFRA, PTEN, TMEM230, XPO1, PTMA, WWOX, NEDD9, PBRM1, DAXX, BCL6, PEG3, SETD2, SOS1, FBN2, SYNE2, WASF2, SPEN, PDE4DIP, HLA-DRB1, ELOC, MCM7, NOS1, PABPC1, MAGEC1, FEZ1, PTPRJ, TRAT1, FLT1, BRCA1, KCNJ12, ACTG1, ANK3, TRIM28, PRNP, HSP90AA1, CFLAR, DMD, EGLN2, ATM, LYST, RARA, RGS3, MUC4, TEC, LRP1, EGLN1, LRP2, NF2, SREK1, NF1, GNAS, ROS1, BAP1, PCNA, NR4A3, ARID1A, RYR1, HSPA8, CTSB, SPTA1, CREM, LRP1B, TP53, MTOR, COL4A5, COPS5, SALL1, ZFPM2, ELK1, SMARCA4, THBS1, NRIP1, ERBB4, FLG, ANK2, EPAS1, PLG, ATRX, HMGN2, SF3B1, EGLN3, MAX, BRWD1, CNOT1, PCLO, LAMA4, RAC1, CDH18, GRIN2B, RANBP2, PIK3CA, WASL

Column: 41467_2025_58439_MOESM6_ESM.xlsx-RL-GenRisk-Unnamed_3
Genes (100): FUS, UPF2, CTSB, CNOT1, WASF2, ATRX, FNDC5, MAX, ROCK1, ZEB2, ACTG1, ANK2, VHL, CLTC, WASL, LIPE, RGS3, PTPN13, ASCC3, SOS1, PTEN, LRP1, MTUS2, PLG, NFE2L2, TRIM28, MTOR, TEC, SLC22A4, RANBP2, PRKCB, COPS5, LYST, SPTA1, AFDN, TP63, PTPRJ, MAGEC1, EPHA8, EP300, RFC1, GNAS, SALL1, LAMA4, SETD2, PDGFRA, TP53, DMD, EEF1A1, THBS1, MAP3K4, LAMA1, SPEN, CUL3, PCSK2, PBRM1, LRP2, SYNJ1, GRIN2B, COL2A1, XPO1, BRCA2, EGLN2, ATM, NOS1, SREK1, PRKG2, ACTN2, ZMYM2, SF3B1, POLR2A, PEG3, LRIF1, COL4A5, CCNB2, LRP1B, FBN2, PIK3CA, ABCA1, CFLAR, DST, CUX1, HSPA8, CDK3, EGLN3, SCAF11, GABRG2, ERBB4, FLT1, UBR1, MCM7, BIRC6, LRRCC1, OPRM1, ZFPM2, TYK2, NF1, MUC4, PTPRZ1, BAP1

Column: 41467_2025_58439_MOESM6_ESM.xlsx-RL-GenRisk-Unnamed_4
Genes (100): ITGA5, NRXN1, FASN, TP53BP1, PPP6R3, FUS, BAP1, PCLO, NSD1, DYRK2, KMT2C, USP34, ATM, ESR2, ANK2, IGSF10, ANKRD17, SPTA1, ATIC, BIRC6, ZEB2, GAN, CEP164, DST, SRRT, ATRX, AMOT, UTRN, TRIM37, SMARCA4, XIRP2, SLC15A3, POLI, RB1CC1, UBR5, SRRM2, LTBP2, SRPK2, DSP, XPO6, DNAJB6, CENPF, MCRS1, PBRM1, RYR2, ALB, TP53, RRBP1, RYR1, TXNIP, ARHGAP25, LRRK1, ODF2, MTOR, HNRNPA2B1, ANK3, DDX5, CNOT1, AKAP9, USP15, CHD3, CHD4, ASH2L, OBSL1, RRP12, MICAL3, ERCC6, ITPR2, FLG, ARID1A, RYR3, CTDP1, ALG13, USP9X, MACF1, SPTB, SETD2, PRKDC, CUL3, FBN2, PTEN, PYGM, VHL, BRCA2, DNAH9, PTPN13, CUL2, MECOM, HEY1, NOTCH1, ZNF512B, SLC12A2, CENPC, ARID1B, CHD7, ABCA13, PALB2, MGA, LAMA4, TNRC6B

Column: 41467_2025_58439_MOESM6_ESM.xlsx-nCOP-nCOP_with_HPRD
Genes (100): BRWD1, RUNX2, FUS, PFDN4, HSPA8, STAT1, RARA, PDGFRA, MAML1, ZMYM2, SALL1, LRIF1, WWOX, CLTCL1, COPS2, PIK3CA, RNF4, NR2C1, RXRG, ZNHIT1, PBRM1, GATA2, PPP2R2B, HIF1A, RRAD, FLT1, MOK, SPIB, NAP1L4, FZR1, CDKN1A, AKT1, MUC4, RBM39, CAMK2G, HRAS, TCF20, BTG1, HSP90AA1, EP300, JUN, CHEK2, CDC14A, PTEN, TP53INP1, NRIP1, SMG6, BRD7, TEC, UBE2A, AEBP1, BRCA2, TERT, RHEB, BAP1, CDKN2A, TUBA4A, SLC27A6, ERBB4, LAMA4, EGFR, MAP2K3, SMARCB1, AKT2, TP63, MAX, TP53I3, ERBB2, MYCL, ZFPM2, BRCA1, DAXX, MTOR, SOX9, SPEN, WT1, PTPRJ, SMARCA4, CHD3, CDK3, PROX1, ARID1A, NR5A2, ATRX, JAK2, CABLES1, NFE2L2, ATM, VHL, HDAC1, PTPRC, TP53, CCNB2, XPO1, BLM, BCL6, TCF3, ELK1, PRKCD, FAM162A

Column: 41467_2025_58439_MOESM6_ESM.xlsx-nCOP-nCOP_with_String
Genes (100): FHL2, PTPRZ1, ACTN2, PTEN, ADAMTS12, RYR1, ABCA1, TPR, PALB2, AKAP6, AKAP9, VCAN, CTDP1, ARID1A, RYR3, ELOC, NCOR2, ATM, MYH3, TNRC6B, PRKCB, LAMA5, MYH2, CRYAB, NBR1, IGF1R, KMT2D, ITPR1, PATJ, ITGB4, NOS1, LAMC2, DST, MUC4, LAMA4, UBC, PLCE1, MYH4, MTOR, GRIN2B, DCTN2, PDE4DIP, TP53, SETD2, CAPN3, MUC1, SMARCA4, VHL, PRKACB, ANK3, POLR2B, ANK2, BRPF3, CHD3, ACACA, LIPE, DMD, PIK3CA, DNAH7, MET, ERBB4, HCFC1, PRKAG2, SCN1A, ASXL1, CMYA5, INPP5F, CACNA1C, DNMT3A, YAP1, NFE2L2, LRP1, TNC, ATRX, BRD7, NCOR1, KCNQ2, LAMA2, PIP4K2C, KMT2C, EGFR, DTNA, HSP90AA1, PLEK, PBRM1, BAP1, SPTBN1, THBS1, CHRNA1, BRCA2, ITPR3, SMC3, PLCB4, PIK3R2, PRKAG1, RYR2, MYH7, ITGA7, FN1, ASXL2

Column: 41467_2025_58439_MOESM6_ESM.xlsx-nCOP-nCOP_with_MultiNet
Genes (100): MAP3K4, PTBP1, FLNC, PRKDC, PDGFRA, HERC2, MAGI3, MAPK6, PKN2, PLCE1, SMARCC2, TERF2IP, IGF1R, EP300, NUCLEOLIN, CHD6, PPP2R2B, KDM5C, CHD3, ASXL2, ARAP2, ATR, PDE4DIP, FGR, VHL, CTTNBP2, NCOR1, PPP2R1B, SMARCC1, IWS1, SMARCB1, WNK1, GTPBP4, ATRX, RANBP2, ALK, PLCB4, ARID1A, ANKRD17, RRP12, SRRM2, ERCC6, BRCA2, BAP1, PIK3CA, MCM3AP, CHD7, CHEK1, MTA1, BIRC6, TERF1, ARHGAP20, TTI1, PPP6R3, ATM, RYR2, CHEK2, MAX, SMARCA4, RYR1, PTPN13, LAMA3, NUP205, ELOC, NUP133, CAPN3, PALB2, ANK3, MACF1, MDM4, DHX29, PBRM1, NUP98, EGR1, SRRT, ARID1B, RYR3, CLTC, FBN2, HSP90AA1, ZRANB1, HDAC1, SETD2, APC, PTEN, TAF1, NOTCH1, ITGB4, PRKACA, NFATC4, USP34, SRCAP, LAMA4, RBM39, DAXX, CENPF, DST, MTOR, TPR, TP53

Column: 41467_2025_58439_MOESM6_ESM.xlsx-nCOP-nCOP_with_IRefIndex
Genes (100): RANBP2, SLX4, POLE, POLR2A, WDFY3, DSP, ACTN1, PCDHA4, MAP1B, ANKRD2, FLG, CHD7, ELOC, IWS1, BRCA2, NMT2, HSP90AA1, JMJD1C, IPO5, MACF1, SDAD1, AKR1B1, RP1, PHB1, ZNF512B, SEC31A, PDE4DIP, DCTN1, PRKDC, MAX, XPO6, KAT6A, PALB2, ASXL2, PPP6R3, ATIC, HTT, PBRM1, NCOR1, WDR33, PUF60, TP53, MYH2, TTI1, UBE2O, LAMA4, ANKRD17, KDM5C, CUX1, TP63, PTS, RBM28, DST, NAV3, SRRT, ARID1A, H3C7, RIF1, TNIK, PIWIL1, ERCC6, TERF2, TRIM63, GTPBP4, ANK2, SCAF4, ASXL1, APC, CNTNAP2, NFKB1, SRRM2, BAP1, NRXN1, SETD2, CHD3, MAP3K4, VHL, HCFC1, ATM, SMARCC2, RRP12, MTOR, USP34, ALK, TPR, ERBB4, PCDHA6, HUWE1, MGA, TERF1, CBX1, PTEN, ATRX, ARID1B, HSPA8, DAXX, IFT54, BRCA1, SMARCA4, H4C15

Column: 41467_2025_58439_MOESM6_ESM.xlsx-nCOP-nCOP_with_HumanNet
Genes (100): CDK3, TEC, RGS3, LRIF1, WASL, NFE2L2, RASA1, WASF2, PTPRZ1, CREBBP, RBM39, YWHAZ, NMT2, TYK2, JAK2, KDR, NEDD9, NCOA4, IRS1, SETD2, IL2RA, ATM, RNF14, NF1, HSP90AA1, CSK, UNC119, RARA, PTPN6, SOS1, NRIP1, HSPA8, TP63, EGFR, MAPK3, DST, AKT1, SPEN, MUC4, ELK1, DAXX, CDK2, CREM, PDE4DIP, VHL, SUMO1, RELA, HDAC1, BRCA1, CUX1, PPARGC1A, TP53, PIK3CA, PTEN, YWHAE, BAP1, AR, MTOR, HCK, ERBB4, ZFPM2, SMAD2, PPP2R2B, CFLAR, FUS, PARD6B, LAMA4, MYBL2, SHC1, PDGFRA, GRB2, MAPK14, GMFB, SRC, PRKCD, LILRB4, SMAD3, PTPRC, PTPRJ, EP300, ERG28, TRAT1, SMAD4, PBRM1, CCNB2, FLT1, RAC1, FYN, VAV1, ZMYM2, PIK3R1, MAPK1, PTMA, SALL1, JUN, STAT1, EEF1A1, HDAC9, PTPN11, MAX

Column: 41467_2025_58439_MOESM6_ESM.xlsx-DiSCaGe-DiSCaGe_with_HPRD
Genes (100): MYC, MDM2, PIK3R1, IRS1, RELA, PXN, RAC1, DLG4, MAPK14, SKIL, DLG1, TRAF2, MUC4, BRCA1, PCNA, SRC, ROCK1, SMARCA4, TP53, SAT1, CRK, LRP2, PRKACA, SETD2, IGF1R, MAPK3, CREBBP, SYK, TP53BP1, JAK2, AR, UBQLN4, LYN, CHUK, FN1, SMAD2, CHD3, RB1, ABL1, GRB2, SIN3A, PRKDC, ZBTB16, CAV1, EP300, BAP1, VIM, TRAF6, LYST, LRP1, CDK2, RACK1, CTNNB1, PML, JUN, SMAD1, ARID1A, RASA1, HSP90AA1, YWHAZ, STAG2, PRKCD, PBRM1, SHC1, FLNA, PAK1, JAK1, VHL, HMCN1, SMAD9, STAT3, KMT2C, EEF1A1, PTK2B, PRKCA, STAT1, PTK2, PIAS1, HTT, HIF1A, ATM, DST, TBP, EGFR, PTEN, FYN, SPEN, MAPK8, PTPN6, INSR, KAT2B, CASP8AP2, HDAC1, CBL, PTPN11, PPP2CA, KDM5C, COL6A6, KAT5, ATXN1

Column: 41467_2025_58439_MOESM6_ESM.xlsx-DiSCaGe-DiSCaGe_with_String
Genes (100): ATM, LRP2, HSPA8, JUN, DST, CREBBP, RPS8, KDM5C, ITGB1, MAPK8, MDM2, PXN, LYN, H2BC21, RELA, HIF1A, RACK1, JAK1, RAC1, PBRM1, STAT1, JAK2, UBC, PTK2, MED1, MTOR, KMT2C, SETD2, KRAS, AR, BRCA1, PTPN11, CDK2, RHOA, RB1, RPS3, GRB2, SIRT1, EP300, CCNB2, RPS13, CDC6, ARID1A, HMCN1, COL6A6, SNRPE, CCND1, NRAS, RPS3A, PCNA, COPS5, PPP2CA, SOS1, EGFR, SMARCA4, SNRPD2, PTEN, LYST, HDAC1, MAPK14, FOXO3, RBBP4, SRC, POLR2A, BAP1, HSPA4, UBE2D1, CTNNB1, DCAF13, GNB1, ERBB2, PRKDC, TP53, MAPK3, SNU13, STAT3, YWHAZ, MUC4, FYN, TP53BP1, KAT2B, RPL11, EGF, SNRPF, VHL, PIK3R1, H2AC6, KAT5, TRAF6, RPS9, HSP90AA1, SMAD2, RPS11, EZH2, MYC, H2AC14, PIK3CA, STAG2, RPL5, SHC1

Column: 41467_2025_58439_MOESM6_ESM.xlsx-DiSCaGe-DiSCaGe_with_MultiNet
Genes (100): PCLO, CACNA1A, UNC80, PAK4, MUC4, EP300, PTEN, ARHGAP30, ROCK1, BRCA1, TRIM28, LRP2, SETD2, YES1, TP53BP1, BCL3, HMCN1, NRF1, TTK, TNNI3K, STAT3, POLR2A, KDM5C, DYRK4, ARAF, STAT1, LYST, ATM, CSNK1G1, CSRP3, CNOT1, PKHD1, CEP290, ETS1, MACF1, STAG2, E2F1, KMT2C, HDAC1, USF1, BIRC6, APC, DIP2C, YLPM1, BMX, SCYL2, ABCC6, USH2A, MAX, RBM17, MYC, ARID1B, TP53, COL6A6, NUP133, SYNE2, JUN, CAMKK1, CASP8AP2, AHNAK2, DYRK2, TBP, MGA, CAMKK2, SPEN, ANKS1B, ARID1A, UBC, ABCA1, RPS6KB1, BAP1, PRKDC, AKAP9, ANK2, CTCF, SMARCB1, CAMK2D, VHL, CSMD1, ZNF800, ELF1, SCAF4, CUBN, NEK3, FASTK, JUND, SMARCA4, SIN3A, PBRM1, ALDOB, GATA2, MTOR, PRKACA, PTK2B, NPR2, TAF1, DST, EGR1, ARID2, CSMD3

Column: 41467_2025_58439_MOESM6_ESM.xlsx-DiSCaGe-DiSCaGe_with_IRefIndex
Genes (100): CNOT1, CSMD1, SMARCA4, ARID1B, ABCA1, AHNAK2, IARS1, ROS1, AHR, PTEN, PRKDC, UNC80, PRPF8, ANKS1B, CASP8AP2, MAX, RACK1, ATM, DNAH9, CTNNB1, DIP2C, TP53, FBN2, ALDOB, HSP90AB1, APC, SPEN, PKHD1, PBRM1, ARID1A, BAP1, PRRC2C, PHF3, LRBA, RTTN, ARHGAP30, CDK2, EP300, SCN9A, GRB2, MYCBP2, TRIM6, KANSL1, TP53BP1, DNAH2, UTRN, VHL, MGA, ARID2, MUC4, AKAP9, POLR2A, STAG2, DNAH3, ROCK1, YWHAZ, CEP290, DST, PCLO, RB1, BIRC6, ABCC6, ZFHX4, MTOR, STAG1, HMCN1, SCAF4, LRP2, EEA1, PCNT, ATIC, ELOC, YLPM1, SRC, ZNF800, EGFR, CACNA1A, SYNE2, WDFY3, SAMHD1, NALCN, UBC, MACF1, LRP1, CUBN, COL6A6, VPS13A, KMT2C, MUC17, LYST, ANK2, TRAF6, ERBB4, SETD2, CSMD3, HDAC1, PPP2R2B, USH2A, SMAD2, MCC

Column: 41467_2025_58439_MOESM6_ESM.xlsx-DiSCaGe-DiSCaGe_with_HumanNet
Genes (100): BMP4, DHX9, LRRK2, ACVRL1, TRAF6, SIRT1, FERMT2, PRKCD, IKBKB, JUP, NOD2, DGKQ, PTPRJ, RPS3, PTEN, PML, F11R, BAMBI, CTNNB1, ADAM17, TNF, HIF1A, DDX3X, FLCN, KDR, EGFR, RHOA, ROCK2, USP28, MUL1, PINK1, PTK2, ATM, CD44, ECT2, THBS1, TFRC, FLNA, RIGI, STK4, VHL, RIPK2, MDM2, ERBB2, FGF2, PPARG, SMARCA4, ABL1, GAS6, EZR, TP53, PRKD2, RIPK1, INSR, BAP1, PTK2B, RELA, PBRM1, ITGB1, IQGAP1, PYCARD, EP300, WNT5A, DLG1, F2RL1, CYLD, ARID1A, HTR2B, PTPRK, NRP1, CDKN1A, EPHA1, EGF, MAPK8, ROCK1, SRC, ERBB4, APOE, APC, TCF7L2, CAV1, FGF10, CUL3, PAK1, RAPGEF2, MTOR, MYC, CD74, F2R, SPHK1, FLT1, CXCL8, SETD2, BRCA1, IGF1, TRIM5, ZC3H12A, KDM5C, PRKD1, AQP1

Column: 41467_2025_58439_MOESM6_ESM.xlsx-Hierarchical_HotNet-HHotNet_with_HPRD
Genes (100): STAG2, DST, CUBN, FAT4, CRNKL1, SETBP1, KIF13B, YLPM1, ANKHD1, ROCK1, ARHGAP35, NOTCH2, CACNA1A, MED13, TTPAL, RYR2, PRKDC, BICD2, SYNJ1, UBR4, CLCN5, FRAT1, KLHL35, SYNE2, VWF, TP53, CHD6, NPHP3, HTR2B, PBX2, MYH2, GALNT5, MACF1, VHL, CA12, LMOD1, TTLL5, LRP1B, UBR1, CUX1, BAP1, PBRM1, RALGAPA1, CABLES2, UCHL5, PTPRZ1, TAF11, DENND4A, LRP1, ANK3, LYST, CELSR1, UTRN, TP53BP1, PKHD1, ATM, FAT1, USH2A, ESRRG, LRP2, SMARCA4, COL6A3, PCLO, COL11A1, STAG1, MYH4, ANK2, RYR3, MTOR, FGF8, MEGF10, EIF4E, ROS1, PTEN, AKAP9, CNOT1, PBX1, PRPF8, FBN2, EP300, VGLL4, SPEN, KIAA1549L, CACNA1E, CD1D, KANSL1, PTPRT, KIF1A, ARID1A, RYR1, PI4KA, PTPN13, MATN3, NIPBL, NF1, SETD2, FLG, COL5A3, VHLL, NRIP1

Column: 41467_2025_58439_MOESM6_ESM.xlsx-Hierarchical_HotNet-HHotNet_with_String
Genes (100): PCDH15, DYNC2H1, CNOT1, PKHD1, HMCN1, ANK3, KMT2C, RYR2, NRIP1, MGA, RYR1, PBLD, PBXIP1, JMJD6, DCAF15, LYST, CHD9, LRCH3, MTUS2, MYH4, H4C8, TET2, ROS1, PRPF8, KMT2D, SCAF4, DENND4A, NPHP3, SMARCA4, PBX2, LAMA2, PTPRZ1, PBRM1, CD300C, STAG1, PCLO, FLG, ANK2, COL6A3, ITPR2, DNAH3, STAG2, THSD7B, TENM1, TACC2, COL5A3, MTOR, NF1, USH2A, CD276, AKAP9, PTPN13, MICAL3, ARID1A, DNAH9, DNAH7, CD27, LRP2, COL11A1, MACF1, SYNE2, ATRX, MYCBP2, BMPR2, MUC17, CHRNA4, SETD2, PTEN, KIF1A, CELSR1, FBN2, SPEN, TP53BP1, ROCK1, RYR3, DNAH2, AHNAK2, KANSL1, RELN, SETD1B, COL6A6, DCTN1, LRP1, DDX46, PRKDC, ADAMTS12, ATG7, TP53, CUBN, PI4KA, BAP1, EP300, CEP290, PABPC3, VHL, SETD3, DLC1, DST, ATM, MED13
